Paper: PMC5794107
Source: Rummagene, which extracts columns of genes from supplementary tables. Genes are given as human symbols even where the study used another organism, and not in the table's order.

Column: pone.0192010.s001.docx-0-Supplementary_Table_1_Chosen_polymorphisms_and_corresponding_gene_Associated_effect_of_polymorphism
Caption: The SNPs were selected based on the reported functionality or associated with autoimmune diseases (**S1 Table**)  The chosen polymorphisms and corresponding gene.(DOCX)  Click here for additional data file
Genes (35): JAK2 TLR5 TNFRSF1A TNFAIP3 IL18 IL12RB1 CD14 IL6R TGFB1 IFNG IFNGR2 IL1RN SUMO4 PPARG NFKB1 IL17A IL23R IFNGR1 TNF TIRAP PTPN22 TLR4 IL10 TLR9 NFKBIA TBX21 NLRP1 TLR2 IL1B IL6 NLRP3 IL4R TLR1 IL12B CARD8
